Paper: PMC8239300
Gene lists read by software from the paper's tables and supplementary files (Rummagene). Names were converted to human gene symbols, whatever the organism studied; row order is not kept.

Column: DataSheet_1.docx-2-target_symbol
Caption: we collected EBC and plasma samples from nine age- and gender-matched voluntary subjects ( **Supplementary Table 1**)  Click here for additional data file
Genes (253): ABTB3 ACVR1B ADAM11 ADIPOR2 AGO1 AKR1B1 AMELX ANKRD34A ANKRD52 ANTXR2 ARHGEF4 ARL3 ARPP21 ASH1L ATF6B ATP2A1 ATP2B1 BASP1 BCCIP BCL2L2 BCL9L BCLAF3 BOD1L1 BRIP1 BRK1 BRSK1 C19orf44 C6orf132 C9orf40 CACNB2 CAMKV CAP1 CARTPT CCDC178 CCDC50 CDC42 CDK16 CHCT1 CLRN1 CPEB1 CSNK2A1 CSNK2B CTAGE1 CUL2 CYFIP1 DCAF12 DDX27 DDX6 DES DLG2 DLG4 DNAJC14 DNMT3A DPPA2 DYRK1A EIF4E3 ELAVL3 ELK1 ERG28 ESRRA ETS1 ETV3 FAM120C FAM131B FAM53C FBXL19 FBXO3 FGF14 FGFR1OP2 FOXO3 FRAT2 FUT8 G3BP2 GABRA2 GABRA4 GATAD2B GDF11 GDI1 GGT7 GJB7 GLP1R GPR158 HAS3 HDC HECTD1 HERPUD1 HNRNPUL2 HSPA5 HYCC2 IGF2BP1 IL6ST ING3 IRX1 ITGB1BP1 JAK1 JPH4 KCNK12 KDM3B KIF21A KIF26A KMT2D KPNA6 LAMC1 LARP1B LARP4 LCORL LHX1 LIMK1 LRRC4C LRRTM3 LSM5 LTAP1 MAFG MAPT MARCHF7 MECP2 MED1 MEX3A MICAL2 MOAP1 MSL2 MSTO1 MTHFSD MYT1L NAV1 NCAM1 NCBP3 NEXMIF NFATC3 NFIB NHS NOL4L NPAS4 NRK NRXN2 NRXN3 NXF1 OBSL1 OLFML1 OPA3 ORAI1 OSM OTP OTX1 PABPN1 PAFAH1B1 PARM1 PARP2 PCDH19 PDE2A PDIA3 PGRMC1 PHF21A PHKA2 PI4K2A PIP5K1A POU3F1 PPP1R8 PRKX PRRC2B PSD PTBP1 PTBP2 PTGFRN PTPRD PTPRK PTPRU PWWP2A PYM1 RAB6B RAD23B RBBP8 RELT RGCC RLF RNF41 RSRP1 RUNX2 RYBP SAMTOR SCD SCN2A SEMA3A SGK1 SLC16A3 SLC18A2 SLC20A1 SLC31A1 SLC38A12 SLC4A2 SMAP2 SMARCD1 SPATS2L SPEN SPRY1 SPRY2 SRF SRSF2 SRSF3 STAG2 STMN4 SUGT1 TAF15 TAOK3 TARDBP TBC1D31 TCF20 TEAD1 TIMM17A TLX1 TMEM178B TMEM87A TNPO1 TOP1 TRAPPC3 TRIQK TSC22D2 TSN TTC14 TTI1 U2SURP UBE2E1 UBE4B UBTD2 UBTF UNC13C USP51 VAMP1 VIPAS39 VPS4A WBP11 WDFY3 XKR6 XPO7 XPR1 YLPM1 ZBTB6 ZC3H12C ZFP90 ZFYVE9 ZMYND11 ZNF219 ZNF268 ZNF282 ZNF302 ZNF367 ZNF384 ZNF48 ZNF559 ZNF594 ZNF608 ZNF763 ZNF814
